Paper: PMC10956522
Source: Rummagene, which extracts columns of genes from supplementary tables. Genes are given as human symbols even where the study used another organism, and not in the table's order.

Column: peerj-12-17002-s010.xlsx-Supplmentray_table_1-glycosylation-related_genes
Genes (635): XXYLT1, UBE2J1, ARSB, UBA52, FPGT, ADAMTS12, ASGR2, B3GAT3, ATP6V1E1, APOB, FUOM, KDELR1, NCAN, NPL, GALNT5, CAPZA3, TET1, CHSY1, SDF2L1, DCTN2, GALNT2, RPS28, GCC1, MGAT4A, MVD, COG4, CRPPA, COG6, LFNG, B3GNT6, PPP6R1, NEU2, NUCB1, F8, CCDC47, MAPK1, TP63, TRAPPC5, NUDT14, CA4, TUBB4A, S100A12, CTSZ, MGAT4C, DPY19L1, NGLY1, POFUT2, GALNT17, B3GALNT2, DYNC1I1, SEC13, POMT2, SRPRA, FUT6, CSNK1D, DYNC1H1, POGLUT3, VMA12, ST6GALNAC2, COPZ1, SCFD1, TUBB8, B3GALT2, SFTPD, POFUT1, SPPL3, GPC4, ADAMTS9, THSD4, CD59, BGLAP, MUCL1, SEC61A1, EDEM1, MARCHF6, DYNC1LI2, SLC35H1, CYBB, ARF5, CALR, RNF185, SLC35A1, GORASP1, SLC7A11, GALK1, B3GNT2, MYO1D, MT3, GALNTL5, ST3GAL4, HID1, B4GALNT2, GPC6, STT3A, LMAN1L, HCRT, MCFD2, GMPPA, ALG2, SRD5A3, ANK3, GANAB, MYOC, ENGASE, LARGE1, COG1, MUC17, ADAMTS5, TRAPPC1, F5, MIA3, MUC20, ST3GAL5, TRAPPC4, B4GALT1, VEGFB, SEMA5A, MUC2, SSR4, SPTBN1, C1GALT1C1L, SERPINA1, UBC, ADAMTSL1, DPY19L2, NUS1, DOLPP1, GFPT1, GALE, GOSR1, CHST4, GALNT6, COPB1, DCTN6, ANK2, FUCA1, HSPA5, RNF139, CFP, GCNT3, GXYLT1, ALG12, POMK, ARFGAP1, LRAT, ARFGAP2, TUBA8, CHST10, SEC24C, DYNC1LI1, KERA, MAGT1, NOTCH3, CTSA, SEMA5B, PSMC1, B3GNT4, ARF1, PMM2, NAPG, TMED9, SEC61G, EDEM3, RNF5, TRAPPC10, MUC6, PREB, GABARAP, TUBB1, AREG, PCSK9, OST4, AMDHD2, CNIH3, AGRN, CKAP4, MGAT1, CSPG4, MUC1, GALNT1, SRP9, MAN1A1, SEC23A, FUT4, IL15, SEC62, DAD1, CNIH1, CAPZA2, MLEC, B3GNT8, SLC51B, FOLR1, TUBA3D, ADAMTS17, PSEN1, TRAK1, TMTC1, UBA1, COPB2, NANS, SRPRB, SEC24B, OGN, DCTN3, HM13, ACTR1A, RYR2, GCNT7, GFUS, ADAMTS7, PLOD2, ANKRD28, GOLGB1, B3GNT3, MGAT2, APP, S100B, ST3GAL2, FCSK, STT3B, MAN2A2, ADAMTS18, TRAPPC2L, DPM2, NEU4, GMPPB, SRI, SVIP, RPN2, SEC16B, POMT1, DHDDS, TFG, ST3GAL1, ARFGEF1, HGFAC, TMEM115, TET2, CD55, ALG8, MUC4, PRELP, B3GNT7, ALG14, CDKAL1, EXT2, B3GALT6, TUBB3, MAN2B1, THBS1, SUCO, DCTN4, ST6GALNAC1, TRAPPC9, TUBA3C, COG2, YIPF1, MGAT5B, FUT3, GBF1, TMEM97, SEC22A, MUC5AC, RAB1B, GALNT14, ST6GALNAC6, GALNT3, AGER, OMD, PGRMC1, POMGNT2, HMGB1, SPTA1, MAN2C1, ENTPD5, COG3, CAPZA1, RYR3, GAL3ST1, SPTBN5, NAPB, ASGR1, GPC1, LMAN2L, ST3GAL6, ADAMTS3, ST6GAL1, SPON2, ALG10B, HTR5A, LRPAP1, ADAMTS1, PGM1, USO1, P2RX3, ST8SIA2, PKM, CMAS, GMDS, SLC35C1, OS9, LMAN1, YIPF6, TRAPPC2, ACER2, QTGAL, ST8SIA6, ADAMTS13, RPS23, SDC4, HSD3B2, ST6GAL2, ALG9, ZC3H12A, TUBA3E, SEC24D, AMFR, TUSC3, EXT1, PLCB4, MUC21, OGA, TRAPPC6B, COG5, OSTC, NAPA, MGAT5, GALNT16, HSPG2, TMTC4, ADAMTSL4, POMGNT1, CAD, GFPT2, NOTCH2, KRTCAP2, PRDX4, COPE, ST8SIA1, TUBA1B, MUC19, FMOD, CNIH2, UGGT2, STAU1, TRIM13, MAN1C1, DERL1, B3GLCT, DPY19L4, ALG6, TUBA4B, ALG5, YKT6, MUC16, STX5, DERL3, GXYLT2, MIA2, DPAGT1, LHB, EPHA5, RPS29, DYNC1I2, GRIA1, HEXB, SLMAP, TRAPPC6A, ST8SIA5, NSF, HYOU1, ALG3, ANK1, TUBB2A, PLOD3, DYNLL2, F12, TMTC2, GCNT4, SPTBN4, POGLUT2, KDELR3, YIPF2, RAD23B, SPTB, ADAMTS20, B4GALT7, SEC61B, ATP6V1A, A4GNT, ADAMTS4, B3GNT9, ALG13, COL7A1, MAPK3, INS, EDN1, SLC35A2, PLOD1, MUC13, SPTBN2, ADAMTS8, COG7, POGLUT1, RAB1A, FUT5, BGN, MPI, VCAN, ADAMTSL3, HSD3B1, MPDU1, TUBA1C, ACAN, MAN1A2, COPG2, SDC3, CGA, GNE, MTTP, SLC39A8, ADAMTS19, SDC2, DOLK, RPN1, C1GALT1, SEL1L, PRKCSH, TMEM59, B4GAT1, THSD7B, ATP6AP2, DPM1, FUT8, SFTPA2, RNF103, CANX, DCTN5, RPS27A, NEU1, GBA2, TMEM258, LMAN2, SYVN1, TBC1D20, EDEM2, ADAMTS14, C1GALT1C1, FTCD, ALG1, SEC23IP, ARL6IP1, ACTR10, SPTAN1, COPA, ADAMTSL2, SEC16A, FKTN, GPC2, HEXA, B3GALT1, CASQ1, RAMP1, ADAMTS10, GALNT4, RANGRF, ST6GALNAC5, FUT7, RPL6, MUC3A, SEC24A, SLC26A2, ADAMTS16, TTYH1, CHST3, SAR1B, GALNT12, B4GALT5, ASPNAT, DPM3, GNRH1, GPC3, SYNE3, UGGT1, DDOST, GNPNAT1, TGFA, ARF3, TMED2, B4GALT3, MAN1B1, TMTC3, NCF1, THSD1, MGAT4B, TMED3, SBSPON, SCGB1A1, ADAMTS6, DCN, RPS21, BET1, SEC61A2, CHST6, GALNT15, VCP, TET3, ADAMTSL5, RENBP, BET1L, GALNTL6, MACO1, PMM1, SGMS1, KDELR2, B3GNT5, NANP, ADAMTS15, LGALS3, GLB1, ARFGAP3, NAGK, TMED10, TUBB2B, TRAPPC3, NEU3, MANEA, RPL10, SEC22B, PAPSS2, MUC7, RFT1, GALNT9, TUBA1A, ABCA2, DPY19L3, CHP1, COPG1, ST8SIA4, FKRP, MGAT4D, GALNT8, NOTCH4, CHST14, GALNT11, RP9, ALG10, PPP6R3, THSD7A, TUBB4B, ST6GALNAC4, TUBB8B, GOSR2, DAG1, LARGE2, B4GALT6, CAPZB, COG8, RPS26, PI4KB, RPL4, MOGS, DERL2, TMEM165, MGAT3, ARF4, ARCN1, SEC22C, GCNT1, STX17, SAA1, RPL18, UMOD, GALNT7, ST6GALNAC3, GOLGA2, DCTN1, PPP6C, EOGT, OGT, RXYLT1, LIN28A, PDIA3, ALG11, COPZ2, TH, LUM, NOTCH1, GALNT18, SPON1, SDC1, MUC12, UBB, TUBB6, SEC63, VMA22, ST3GAL3, ATP6V0A2, ST8SIA3, SLC17A5, RPL27, BCAN, CTSC, DNAJC3, THBS2, SFTPA1, CHST8, CSPG5, GALNT10, DYNLL1, PGM3, PTGDS, GPC5, MUC15, ERP29, GALNT13, UBXN1, B4GALT2, TMCC1, UAP1, B4GALT4, TMED7, GALT, TRAK2, FUT9, SEC31A, KCNJ2, MAN2A1, TUBAL3, TUBA4A, MUC5B, ADAMTS2, RAB14, RYR1

Column: peerj-12-17002-s010.xlsx-Supplmentray_table_2-Unnamed_0
Genes (189): C4BPB, COBLL1, F5, RB1, CAT, SCAF11, RESF1, B2M, WDPCP, SEC31A, ST3GAL6, AGT, AOX1, PARP14, BAAT, BOD1L1, CDC42SE2, RHOBTB3, HRG, SERPING1, ITSN1, ABCA6, CYP2A7, RBP4, RNF213, FTCD, ARGLU1, SERPINC1, C8B, COL18A1, AHSG, HAGH, NKTR, PROC, HP, ADH1B, RBM25, AQP9, BAZ1B, GPAM, PRDX6, JUND, SLTM, HLA-B, TMT1A, FCHSD2, DDX46, C1S, UBC, FGB, ATRX, SLC2A2, SMAP2, VPS13C, ANKRD11, DDT, FTL, TMBIM6, GLYCTK, SAT1, PROX1, CYP2E1, MYCBP2, GMDS, TOR1AIP2, SLC30A10, GC, FGG, ALDH1A1, PPIG, HPX, SLC4A4, APOA1, RARRES2, PHIP, ZBTB20, TRA2B, CADM1, MST1, APOB, SPTBN1, ITIH1, USP8, ACTB, G6PC1, CLU, PLXDC2, RNF149, AADAC, APOC3, HSD17B6, CES1, ASGR2, PDLIM1, PLPP1, AFMID, APOC1, MYL6, CYB5A, CYP3A4, APOA2, APOE, MLXIPL, DHCR24, P4HB, SMCHD1, LUC7L3, TPT1, PARD3B, ACSS3, GLUL, SERPINA1, MT2A, DCXR, TPR, PTPRG, SCLT1, ATM, NEMF, TENM2, COMMD10, PCM1, MPHOSPH8, MYO9A, HAO1, AGXT, HSD17B4, BLTP1, APOH, MAP3K13, HGFAC, BAZ2B, HLF, AR, KYNU, APP, KNG1, NEDD4, ORM1, KMT2E, AMBP, PEBP1, IGFBP1, RASAL2, ALDH1L1, F12, KDM5A, TRA2A, GATM, ACOX1, ECHDC2, FNBP1, GCC2, MYO9B, TRAK1, TF, PKHD1, PAPSS2, TTC38, IFITM3, ASPSCR1, HERC1, GRB10, HPD, AZGP1, SON, ULK4, SLC13A5, SLC27A5, WNK1, CCND3, LINGO1, ZNF385D, SULT2A1, C4BPA, EIF1, ROCK1, CCAR1, EIF5B, CPB2, TLE1, FGA, CYP2A6, TMEM176B, SLC1A2, ZNF292, GADD45G, AKAP12, SELENOP

Column: peerj-12-17002-s010.xlsx-Supplmentray_table_3-probes
Genes (847): C19orf33, ABCA8, DCDC2, IFIT1, PROZ, APOF, SLC30A1, BMF, DCXR, NUDT7, PCK2, F2, SYT7, BHMT, FETUB, ANXA13, MASP2, SPATC1L, SLC17A4, HID1, AFM, TRO, ZG16, TMEM82, TGFB1, LDHD, CYP7B1, SMOX, LCAT, KIF4A, PKLR, DAO, PIGR, ABAT, SORL1, MUC5B, DKK1, DHODH, PKM, DGAT2, SLC16A11, SLC17A1, HSD17B4, TF, CYP3A5, MST1, APBA1, ACBD4, AKR1C2, CYP2B6, S100P, CYP27A1, MGST1, PGLYRP2, SMIM14, MLXIPL, ALDH7A1, TMEM47, FRAS1, MPDZ, MKI67, C12orf75, SLC22A10, HSD17B8, ACADSB, F7, ETNPPL, TRIM71, S100A9, AGMO, KNG1, C8B, GREM2, ALDH1L1, PTK7, PRR11, NEDD4, CLIC1, S100A14, CCL20, UGT1A9, SERPINH1, PFKFB1, PECR, CYP2E1, EPS8L3, SORD, C1S, KLKB1, CNDP1, CES2, CFHR4, CPEB3, ABCB11, G6PC1, APOC3, SLC13A3, CYP4A22, VEGFB, SLC25A25, IKBKE, SELENBP1, ELOVL7, RAMP1, CADM1, ALPL, FGA, CRYL1, FGFR3, ACOT1, OSGIN1, TMEM150C, RPL8, CA2, G6PD, CYP8B1, ACAT1, ABCA6, BPHL, IGF2, BMERB1, LONP2, SUSD4, DPP4, ABCG2, SLC13A5, ANGPTL4, RPS12, RBP4, RCL1, RGN, GPC3, FGF21, HRG, POR, ABHD6, PTTG1, COL5A3, CTSO, APCS, KMO, POU2AF3, ESPN, GCK, KCNB1, PKIB, PPARA, CYP2A7, SH3BP1, CPT2, KIF2C, IGSF23, GLYAT, HGFAC, ETV4, TM7SF2, F13B, DUSP9, MYBL2, HMGA1, SLC38A4, SLC2A12, PALMD, FGGY, UCHL1, SAR1B, AGXT2, CLDN4, MTARC2, IL6R, BDH1, ARID3A, SERPINF2, TFF3, NDRG1, CTHRC1, SLC22A12, IVD, ABCB4, SAA1, LRCOL1, B3GNT3, APOA1, ACSM5, ENPEP, PLBD1, TRNP1, LMNB2, C8A, ACSS3, APOC4, CD14, ECM2, UGT2B4, MTHFD1, MARCKS, NUF2, MMP9, LPCAT1, GNAO1, ARG1, RUNDC3B, ACSM1, INSIG1, CLEC3B, PPARGC1A, CYP2D7, ITIH1, CYP2J2, SLC25A42, SRD5A2, GSTM1, KCNJ8, FGG, HAO1, INHBC, RAB34, PCSK6, SLC6A8, BTNL9, GLYCTK, TMEM220, ECHDC3, CLYBL, ABCB1, SLC16A3, ACAA1, CYP2A13, GHR, CA12, ITM2C, UGT1A4, TDO2, SEL1L3, HOMER2, H2AC25, HSD11B1, DNASE1L3, DBN1, GPD1, FBP1, DEPDC7, ACSL1, SPP1, ABCG5, CFHR1, CD302, APOB, SAA2-SAA4, BCKDHB, CBR1, DSG1, TMPRSS6, SMIM22, DQX1, CYP3A43, AQP9, SMIM32, IL27, SPARCL1, SAA4, SALL2, ITIH3, TSC22D3, ABCC9, AURKB, SLC46A3, PHLDA2, TTR, SLC75A1, SLC10A1, CYP4F2, SHBG, AKR1C4, ZMYND12, TRIM31, SELENOM, RAP1GAP, KIF18B, C3orf85, QDPR, DMKN, AGXT, NAT2, S100A11, UGT1A3, ETNK2, RPS4Y1, DEFB132, LYPD1, DEPDC1B, GADD45A, HAGH, CLDN2, BICC1, EPHX1, BAIAP2L2, MT1E, NRSN2, NAGS, RORC, NICOL1, DHTKD1, NOTUM, MT1G, KIF20A, REEP6, MEP1A, QSOX1, CHAD, TAT, FUOM, SLCO2B1, ABCC6, PGRMC1, PRR15L, AKR7A3, IYD, GSTA2, SCUBE1, PDE9A, EHHADH, MMP12, SORBS2, HPD, CA9, UGT2B15, MME, APOA2, ITIH5, ALDH3A1, KHK, VIL1, ADH4, MSMO1, ABCG8, C9, MMP7, SNAP25, UGT2B17, CTNND2, SERPINA10, GBA3, PC, CYP11A1, GNAZ, SLC7A1, ENTPD5, LRRC1, FAH, MISP, PAGE4, SLC1A1, FTCD, CTH, GCKR, LAD1, EPHX2, FBXO2, ENPP7, CENPA, MELTF, SLC38A1, BIRC5, ANXA10, AADAT, PTGR1, HP, ALB, HGD, CES3, BPIFB2, SHD, TFF1, CPS1, CYBA, ASL, SERPINA4, MOGAT2, MBL2, CEP55, FMO3, UPK3A, FXYD2, COL9A2, ANO1, GPAM, BACE2, SHMT1, CFH, MTHFS, LAPTM4B, TMED3, SLCO1B1, CKS2, IER3, C4BPA, HLF, IL4I1, SKA1, WNK2, RNF125, LRRC2, KRT19, PRAMEF10, FBLN1, ALDH2, GNMT, CDCA7, XDH, PROC, FXYD3, RCC2, KAT2B, KCND3, IFI27, AMDHD1, SPINT1, DDC, UAP1L1, ARHGEF2, TRIP13, SULT1A1, MSI1, ETFDH, BTD, ACY3, ACMSD, NCK2, SLC38A3, SPINT2, OLFM2, CD24, DPYS, FXYD1, SPDYC, ACADM, WNK3, F12, CDC6, CGNL1, THRSP, PANK1, TLCD4, PRODH2, RDH16, SLC6A12, PRAP1, RNASE4, TACC3, CP, TREH, TMC6, PEX11G, SERPINA11, ALDH8A1, TMEM51, FMO4, FAXDC2, NR1I2, GPLD1, TROAP, KLF9, SULT1C2, CDCA8, GSTA1, CYP2C18, RGS2, SLC25A18, GYS2, SOX4, SOCS2, TOP2A, CUX2, LIPC, SDS, BEX2, CDC14B, SLC41A2, RTP3, PHYHD1, MASP1, LPA, EVA1A, GBP7, ECHDC2, AADAC, PAH, IRF6, ADRB2, SGPP2, CYP39A1, SAPCD2, PI3, IGFBP3, SLC22A7, NUGGC, TTPA, FCAMR, ADH1A, CDCA5, FDCSP, MT1X, PIMREG, LDOC1, GRHPR, NPTX2, PNPO, CYP2D6, TIGD2, PAFAH1B3, ANG, CYP7A1, BAAT, NTS, ACSL4, PIPOX, ACOX1, DDR1, SC5D, SLC34A2, DMGDH, CRYM, TMSB10, ALDH1A1, DBNDD1, ZNF385B, RORA, SLC1A5, PHYH, SLC17A2, ALDH5A1, NRM, UROC1, COBLL1, ACOT12, FOXM1, CCDC170, PINK1, HPX, LTB, AGR2, PON3, CYP4F11, GFRA1, SRC, KCNJ4, GATM, SLC51A, ANGPTL3, SEPTIN4, PAPSS2, TSKU, UBE2T, NECAB2, HAO2, CPED1, UGT1A1, PRAME, SERPIND1, ADH6, ABCC2, CFHR3, RPS19, ADH1C, MAPK13, BBOX1, F5, HK2, HKDC1, CYP4V2, CYP2C8, MFSD2A, TTC9, CDHR5, PANX2, CCNB2, AHSG, ADRA1B, SLC39A4, GOLM1, IGF2BP1, ITPR2, CHRNA4, HJURP, GLS2, SLC47A1, C7, CPB2, HEPACAM, KCTD17, SPHK1, CES1, GABARAPL1, H2AX, SCP2, DIO1, SERPINA7, PITX1, FKBP10, DLK1, LEAP2, AZGP1, SOWAHB, GPT2, ACSL5, F11, TM6SF2, ELFN1, AMACR, GNE, KIF12, ACKR2, PEG10, S100A6, UGT2B10, TTC36, EPO, CDT1, PLEKHB1, OASL, PTP4A3, ACAA2, CYP1A2, TMSB4X, SULT1A2, C1orf116, CDHR2, EGLN3, ITPR3, TKFC, TMEM132A, UPB1, CYP1A1, MMP11, LECT2, MYRIP, CA5A, DHRS1, CYP3A4, ALAS1, MARCKSL1, AFP, SARDH, PLK1, HSD17B6, TRIM55, CYP4F3, ATP6V0E2, PAPPA2, SLC6A13, SLC16A2, ADI1, SERPINC1, LIPG, PLP2, HPR, CDK1, PCSK1N, MYO1B, NR1I3, CFHR2, SPINK1, HOMER3, KLF15, NT5DC2, STBD1, ASPDH, MT1A, ASF1B, SOX9, SLC6A1, TESC, NEURL3, FOLH1, ST3GAL6, SLC25A47, ADH1B, CCNB1, MACROH2A2, TRPM8, RAMP3, S100A4, GCDH, GADD45G, IGFBP2, MAT1A, PON1, HAAO, RIPPLY1, GPT, MTTP, EPCAM, FCN2, APOA5, ADHFE1, UBXN10, KDM8, CSAD, ASNS, SLC22A1, MUC1, SLC27A2, TNFRSF21, SPP2, TCEAL9, CYP2A6, ADRA1A, TYRO3, FMO5, AVPR1A, HMGCS2, SERPINA6, CYB5A, CLDN15, TTC39C, FOXJ1, SAA2, LIF, SLC22A25, APOH, TMT1A, CXCL1, C6, RBP7, CENPW, TMOD1, TIMP1, IL2RG, BHMT2, CFHR5, CMBL, CXCL5, HJV, PLPP2, ACOX2, CES4A, SRD5A1, UGP2, GTSE1, MYCL, F9, CENPF, ACADL, CPN2, CENPM, SULT1B1, CAPG, LRRC3, RCAN1, C4BPB, EFHD1, NEK2, TEAD2, PDZK1IP1, CLDN14, MYLK, UGT2B7, ACSM3, SULT2A1, ALDOB, ACSM2B, PLGLB2, RIDA, MDK, ALDOA, TFR2, SLC27A5, ANLN, ESR1, SLC28A1, FOXQ1, SLC1A2, TMC5, CDO1, GCGR, PBLD, STEAP3, SERPING1, SEC14L2, PXMP2, PFKP, A1BG, KRT23, BOK, RETREG1, FABP4, PNMA1, ARRDC4, ALAD, CYP17A1, NLRP6, PDK4, SLC2A2, PYCR1, SYBU, SYTL4, AOX1, SLC29A4, BCHE, CDC20, CAT, ARID3C, CYP2C9, GAL3ST1, HSD17B13, SELENOP, FNDC5, KIFC1, ACSM2A, LEPR, RDH5, TGFBR3L, OTC, SLC25A15, ENO2, AASS, PLG, TFF2, LPAR2, DHRS2, GSTZ1, MFAP3L, TAX1BP3, TPX2, ZBTB16, MROH2A, CCL16, PGC, LGALS3BP, CLSTN1, IGFBP1, CYP4A11, NXPH4, OGDHL, IMPDH1, UGT3A1, IGF2BP2, GLYATL1, ALDH6A1, MAL2, PCK1, UPP2, UBE2C, RBP5, AR, AKR1D1
